Gene lists read by software from the paper's tables and supplementary files (Rummagene). Names were converted to human gene symbols, whatever the organism studied; row order is not kept.

Genes (5): EGLN1, NF1, RET, SDHB, SDHD
Column: IANN_53_1956687.nxml--Gene; IANN_53_1956687.nxml--Genetic_variant
Caption: the basis of this patient cohort, we performed a cost-minimization analysis (Tables 5 and **6**)  Comparison of costs of genetic analysis of pheochromocytoma–paraganglioma by sequential single-gene sequencing and targeted next-generation sequencing (NGS) gene panelsDirect medical cost (US$)RETSDHBSDHDEGLN1NF1Not found1144.1

Genes (5): NF1, RET, SDHB, SDHD, VHL
Column: IANN_53_1956687.nxml--Decisional_algorithm_by_single-gene_sequencing

Paper: PMC8317928
